Paper: PMC7079284
Source: Rummagene, which extracts columns of genes from supplementary tables. Genes are given as human symbols even where the study used another organism, and not in the table's order.

Column: v1.xml-Table_1-Gene_names
Genes (24): NEFM, COL1A1, PRRX1, COL5A1, TCAF1, EHD2, FSTL1, CTHRC1, COL18A1, SPARC, CRABP2, ICAM1, HMGA1, ITGA5, SCG2, CHGA, COL3A1, NEFL, SLIT2, TLE3, TGM2, PLAT, ITGA1, MME
